Paper: PMC6518722
Gene lists read by software from the paper's tables and supplementary files (Rummagene). Names were converted to human gene symbols, whatever the organism studied; row order is not kept.

Column: 12883_2019_1331_MOESM4_ESM.docx-0-Gene; 12883_2019_1331_MOESM9_ESM.docx-0-Gene; 12883_2019_1331_MOESM7_ESM.docx-0-Gene
Caption: controls (Table 1). Among 12 SNPs, all were in HWE except for two SNPs, rs**4**  The effect of age and sex, and their interaction with each SNP (ET without RLS) (DOCX 19 kb)
Genes (7): ADH1B, HMOX1, HMOX2, IL17A, IL1B, NOS1, VDR
